Paper: PMC11811192
Gene lists read by software from the paper's tables and supplementary files (Rummagene). Names were converted to human gene symbols, whatever the organism studied; row order is not kept.

Column: 41598_2025_Article_87676.nxml-Table_1-Gene_symbol
Genes (45): ASPM, AURKA, AURKB, CCL19, CCL2, CCNA2, CCNB1, CCNB2, CCR2, CDC20, CDC25C, CDCA5, CDKN3, CENPF, CENPM, CEP55, CXCL10, CXCL2, DLGAP5, FOXM1, HJURP, HMMR, IL6, KIF15, KIF18B, KIF20A, KIF4A, LIF, MCM4, MKI67, NCAPG, NEK2, NUF2, NUSAP1, OIP5, PBK, PRC1, PTPRC, PTTG1, RRM2, TOP2A, TPX2, TRIP13, UBE2C, ZWINT
